Paper: PMC8645998
Gene lists read by software from the paper's tables and supplementary files (Rummagene). Names were converted to human gene symbols, whatever the organism studied; row order is not kept.

Column: fonc-11-722999.nxml--Cytokine
Caption: function according to their local concentration or interaction with other soluble factors (64). See **Table 1**  Key Cytokines and Growth Factors associated with acute and chronic inflammationIFN-γIL-1IL-2IL-4IL-6IL-8IL-9IL-10IL-12IL-17IL-18IL-22IL-23IL-27TNF-αTGF-βGM-CSFG-CSF
Genes (10): IL10, IL17A, IL18, IL1B, IL2, IL22, IL27, IL4, IL6, IL9
